Paper: PMC9128105
Gene lists read by software from the paper's tables and supplementary files (Rummagene). Names were converted to human gene symbols, whatever the organism studied; row order is not kept.

Column: 40164_2022_284_MOESM1_ESM.docx-0-Gene
Caption: A total of **1**  Additional file 1: Table S1. Thelist of 114 genes by NGS
Genes (24): ABL1, CCND3, BCOR, BTK, BIRC3, BCORL1, CARD11, B2M, ATM, ARID1A, CCR4, CBL, ASXL1, ATG2B, CALR, ANKRD26, CASP8, BRAF, ASXL2, CCND1, BCL6, BRINP3, BCL2, CCND2

Column: 40164_2022_284_MOESM1_ESM.docx-0-Gene_1
Caption: A total of **1**  Additional file 1: Table S1. Thelist of 114 genes by NGS
Genes (23): DNM2, EGR1, CD79B, EED, CD28, CDKN2A, DIS3, EP300, DNMT3B, CNOT3, ETNK1, CXCR4, CRLF2, CD58, CSF3R, CSNK1A1, DNMT3A, CUX1, CREBBP, DDX3X, CEBPA, CDC25C, DDX41

Column: 40164_2022_284_MOESM1_ESM.docx-0-Gene_2
Caption: A total of **1**  Additional file 1: Table S1. Thelist of 114 genes by NGS
Genes (24): FLT3, ETV6, GNA13, GATA1, IRF4, JAK1, KLF2, TENT5C, FAT1, IKZF1, JAK2, ID3, KIT, KDM6A, JAK3, EZH2, FGFR3, FBXW7, KMT2A, GATA3, IDH2, GATA2, IDH1, IL7R

Column: 40164_2022_284_MOESM1_ESM.docx-1-Gene
Caption: A total of **1**  Additional file 1: Table S1. Thelist of 114 genes by NGS
Genes (22): MEF2B, PLCG2, MAX, NRAS, NT5C2, MAP2K1, KRAS, NOTCH1, NOTCH2, MYD88, MAPK1, MPL, KMT2D, PRDM1, PDGFRB, PHF6, NPM1, PLCG1, PAX5, MED12, MYC, NF1

Column: 40164_2022_284_MOESM1_ESM.docx-1-Gene_1
Caption: A total of **1**  Additional file 1: Table S1. Thelist of 114 genes by NGS
Genes (22): PTEN, RHOA, SMC1A, SETD2, RUNX1, SUZ12, STAT3, RELN, RBBP6, STAG2, SETBP1, SMC3, PTPN11, SPEN, PRPS1, RPL10, RAD21, SH2B3, SF1, SF3B1, SRP72, PRKCB

Column: 40164_2022_284_MOESM1_ESM.docx-1-Gene_2
Caption: A total of **1**  Additional file 1: Table S1. Thelist of 114 genes by NGS
Genes (20): TNFAIP3, U2AF1, PPM1D, STAT5B, TPMT, WT1, SRSF2, TCF3, TP53, TAL1, ZBTB7A, USP7, NSD2, TERT, ZMYM3, TRAF3, ZRSR2, XPO1, TET2, PIGA
